Gene lists read by software from the paper's tables and supplementary files (Rummagene). Names were converted to human gene symbols, whatever the organism studied; row order is not kept.

Genes (7): C2 C3 C4A C5 C6 C7 C9
Column: media-1.pdf-1-Clone

Paper: PMC12645800
